Paper: PMC9046921
Source: Rummagene, which extracts columns of genes from supplementary tables. Genes are given as human symbols even where the study used another organism, and not in the table's order.

Column: EVA-15-603-s010.xlsx-Sheet_1-Gene_name
Caption: 73 gene regions received strong artificial selection or showed the lowest genetic diversity (Table **S12**)  Table S12  Click here for additional data file
Genes (43): CHTF8, ATP9B, BRAF, PLEKHM3, MORN2, SOS1, HAS3, SLC4A10, SNTB2, CAPS2, GRIA4, TMED6, MSANTD4, DBNDD1, SYNE1, TUBB3, PDF, TANGO6, MAP4K3, SGCD, CTDP1, MRPS33, DLG5, DMD, QTGAL, MC1R, KRR1, CDH1, ACSL1, DEF8, DHX57, COG8, CDH4, TERF2, FAM149A, UTP4, NIP7, DRC4, ARHGEF33, TLR3, VPS4A, OPRL1, NPBWR2

Column: EVA-15-603-s011.xlsx-SK-vs-TR_TR_selected_gene_list-genename
Caption: in TR, including 422, 389, 422, 253, and 336 genes related to adaptability (Table **S14**)  Table S14  Click here for additional data file
Genes (214): CD99L2, DRD3, UBE2J1, SPON1, MEPE, TTC28, NUDT9, HSPA4, TBXAS1, GPR50, HTR1D, ALK, RANBP1, AFF1, PRICKLE2, MAPK10, LRRC40, TNS1, PREX1, FMNL2, PTPN11, PER2, SLC67A1, NUP153, TRIB1, EPHA10, DGCR8, CHODL, PSMD6, TBL1X, ZNF622, CNR1, CERS6, LYRM2, PAQR3, ACOT9, CHEK2, ALPK2, DLGAP2, CDH15, ADAMTS2, FAAH2, HSCB, TTC29, PKDCC, CASP8AP2, SZT2, NENF, GCLC, FBXO31, USO1, MTA3, FSTL1, QTRT2, SEMA3A, GOLT1B, MED8, TUBGCP6, PLBD2, GLRA2, NELFB, NTNG1, XG, RIN2, DLG2, YRDC, AAMP, RETREG1, LIN28B, ZCCHC10, KLHL8, PIK3CB, MAPK15, XBP1, CSNK1A1, BMP2K, CALHM6, TPCN1, CNTNAP5, RUFY1, USP10, MTMR1, ADGRL3, FAM161B, LRRC58, BTBD8, ENTPD5, CCDC166, MLEC, CSGALNACT2, PPP2R5A, SLC10A7, APP, IBSP, COQ6, UNC119B, SAT1, UBE2D2, ERI3, SLC8B1, ACSF3, ARPC2, NEBL, HNRNPH1, ZNRF3, SPPL3, ST8SIA2, ZDHHC8, DYNC1I1, ROBO1, HYI, SPARCL1, SELENOO, ARHGAP6, BORCS6, CCDC141, STING1, TMA16, MYO10, RPH3A, FIG4, TCF4, SEMA3D, PUDP, TANGO2, ANKRD6, HENMT1, MEOX2, CCDC117, TMPRSS15, NKRF, ATP1B1, EPHA5, MDN1, EEIG2, PATJ, SLC25A24, EPHB1, SUSD2, FBLN2, GRIA4, TRMT2A, RAB40C, LRRC7, DLK1, RBFOX2, PGAM5, ZNF469, PPARGC1A, KCNG3, LYPLAL1, GABRA5, PRPF38B, PDE3A, PPEF1, GYG2, BCAT1, NEB, PM20D2, WFIKKN1, STS, RECQL, SLIT3, MORC2, SLC6A6, PDK4, TM2D1, SDSL, GALNT12, MAP1LC3B, SLC35B3, MFAP3L, RUFY4, SLC4A10, RBMS3, XIRP2, LIPI, SGPP2, SPACA1, RET, DCTD, SLC25A21, PCDH7, IAPP, DSE, SLC15A2, HERC4, NFIA, LRRC1, PACC1, KREMEN1, VAV3, METTL26, ZRANB2, HMGB3, RASGEF1A, ACADS, DHX15, ZNF410, GPR143, METTL15, ANKS6, MTDH, RS1, BICRAL, TRPS1, SIRT1, PTCHD1, STK39, EAF2, ARHGEF37, TENT5A, AKAP9, KIAA0513

Column: EVA-15-603-s019.xlsx-Sheet_1-Gene_name
Caption: the control group, a total of 118 overlaps were identified in TS pigeons (Table **S9**)  Table S9  Click here for additional data file
Genes (64): CDKL5, AAMP, NCS1, IGFN1, CLASP1, CRACR2B, RPLP0, RUFY4, ARPC2, CDC6, PXN, RBFOX1, ZFP64, DYNLRB1, UNC80, ARHGAP15, LRRN2, RAB35, MMP24, GCN1, CD151, ABHD12, DLGAP2, EIF2S2, UBE2B, PKP1, TEX30, TNS1, BICDL1, WNT6, P3H2, NKAIN3, MAP1LC3A, UBE2I, MDM4, ITCH, NIFK, CDK12, QTMAN, PAPPA2, STK36, FUBP3, TNS4, MYT1L, MED1, AHCY, RARA, TOP2A, TANK, ASIP, WNT10A, TTLL4, RPE, ASS1, PRKAG3, RNF25, WIPF2, POGLUT2, SKP1, KANSL1L, IGFBP4, TSN, HMCN2, PPP2CA

Column: EVA-15-603-s017.xlsx-Sheet_1-Gene_name
Caption: among which EDNRB was associated with white plumage color (Figure 4a and b, Table **S8**)  Table S8  Click here for additional data file
Genes (5): ESR1, LRRC4C, DOK6, PLPPR5, AFG2A

Column: EVA-15-603-s009.xlsx-Sheet_1-Gene_name
Caption: candidate genes embedded in the selective regions (169 GO terms; p < 0.05) (Tables **S16**)  Table S16  Click here for additional data file
Genes (22): GLRA2, PPARGC1A, PKDCC, DLGAP2, KCNG3, CHODL, BTBD8, METTL15, ADGRL3, TMPRSS15, PGAM5, NUDT9, MTA3, RETREG1, KLHL8, AFF1, BICRAL, SPARCL1, SLC35B3, CCDC141, NTNG1, ZDHHC8
